Paper: PMC13753672 (part 31 of 61)
Source: Rummagene, which extracts columns of genes from supplementary tables. Genes are given as human symbols even where the study used another organism, and not in the table's order.

Column: PTR-40-6154-s001.xlsx-Sheet1-Unnamed_77
Genes (1754): THRA, ARHGEF10, ILK, GPR173, ZBTB8A, FLT3LG, MT-ATP8, TENT5A, ISG15, IFI27, MASP1, SH3TC1, PCDHGC4, NFIB, SLFN5, SRPX2, ANKRD13D, AK5, FCHSD2, ACVRL1, KLF2, OXCT1, LIMS2, ARRB1, SLC10A6, MMP17, ANKRD44, MEIS2, BNIP3, MAGED2, PTX3, LOXL2, SPATS1, OAZ3, PDK2, TAGLN, CCDC17, CENPA, FAS, MSI2, MID1, RBM20, CDC25C, OTX1, TAP1, CDON, HSD11B1, PDGFRL, SPA17, TGFBI, POU2AF3, RAPGEF3, THBS3, PFKP, ARHGAP23, MUC2, SEC23A, LTBP2, KMT5C, RGL1, HSPG2, FER, ENG, H2AC6, TRPS1, SUGCT, ASPN, TCEA3, ARHGAP29, NHSL1, SLC17A9, CDKL1, ANKRD1, CCND1, MMP28, NR3C1, VEPH1, BORCS7, DRAM1, IRAG1, MAP4K3, PPP1R12B, POC1B, ENAH, FNTB, PTGER1, RGMA, RDH5, MPEG1, NAALAD2, CYP2S1, MYO7A, TIMP3, EHD3, CCL11, RTL5, GPR135, MFSD2B, FERMT2, XAF1, VCAN, ADD2, ALDH6A1, PSD, CDH17, ADAMTSL4, ITGA6, H3C10, HOXC13, SEMA3C, PNLDC1, H1-3, IGLON5, KANTR, TROAP, MX2, KCNJ15, ARNT2, DOK2, HYI, LURAP1L, TRIQK, PI16, IFIT3, FBLN5, C8G, RABGAP1L, PKNOX2, IP6K3, GAB3, SPATA2L, SEMA4G, MCF2L, GMDS, SP100, GJB5, CD80, PITPNM3, LYSMD3, ACSL3, YDJC, MT-ND1, PCDHGA10, CC2D2A, AMOTL2, OLFML3, ACTG2, ARHGEF17, CCDC3, DZANK1, AHR, CTSH, TIPE1, C1QTNF6, ADAMTS1, USP2, TNIP1, ACOT11, LMOD1, KMT2E, PLEKHG2, STARD13, PAPOLB, CRACR2A, H4C11, ARID4A, LRRC75B, AQP3, ALCAM, SLC66A3, CENPF, FN1, SCARA5, HOXD8, HSPB2, HID1, ZNF414, DUSP23, COPZ2, TLE2, NAB2, ANPEP, ORM1, ACTA2, POLR3GL, ADAMTS5, LY6D, SSC5D, FADS3, BCL11B, L1CAM, S100A1, ARHGAP20, CDKN1B, SH3TC2, DIRAS2, PRCD, RADIL, PDZRN3, COL2A1, PILRA, ETV1, PCDHGA2, TSC22D3, ZFPM2, TGM2, MFAP5, HP, CHPT1, FHL1, WDR72, FAM124A, CYP11B1, PCLAF, AHDC1, KYAT3, UBTD2, ASS1, CENPM, CLMP, CTDSP2, PROKR1, MRTFA, PTOV1, MATN4, ITGA1, GLI3, ABCC3, TMEM263, NDRG1, COL20A1, FOXO3, TAF9B, S100A10, FBXW9, MUC1, PARP16, TAPBP, PSD3, ABCA9, KALRN, TBC1D8B, EGR1, DHRS9, RND3, ARHGAP19, PARVA, DTX3L, NUAK2, FAM114A1, TMEM95, KLK10, PTGES3L, MT-ND5, PPP1R1B, AOC3, PCDHGC5, PHYHD1, CAV1, PRSS23, SH3BP5, RGS2, CERS4, VAMP2, CCNB1, CACNA1A, CHD9, HOXA2, SNX32, TMEM44, SULF2, ATG16L2, RAB3IL1, TENM4, SOX9, OPLAH, TBX15, PLAT, ABCD2, HIVEP3, NOTCH3, NEIL3, TOB1, LENG8, ECSCR, OSCP1, TUBB3, DLX1, CXCL12, ZFTA, STRA6, SYNM, CCN5, SPOCD1, WNT2B, PIANP, COLQ, FYB1, OBSL1, EMILIN1, RIGI, PDE1A, HMCN2, SPEG, ENOX1, PLEKHA2, PCOLCE, PHYH, EIF4E3, RAB40B, SSBP4, RTL1, NPR3, OSMR, GRB14, HOXD4, CHD3, MCAM, PFKL, CYP39A1, LRP5, KRT83, JADE2, SPON2, ZBTB4, CDKN2C, GAS6, RIN3, ADAMTS9, SVIL, SLC2A13, SPARC, CCL20, WNT6, ITGA11, PDLIM5, STAP2, CXXC5, P4HA3, TSLP, LAMB2, NOX4, EBF2, SAMD5, LFNG, IRS1, LRRIQ3, CROCC2, SH3RF2, CCDC28B, SLC2A10, CDCA3, AICDA, OLFML2B, MACROD1, HIPK4, PLK1, PLEKHA4, FGF23, CKAP2L, RNF122, IFITM3, RINL, IGSF9, MAP1B, TMEM86B, ADAMTS10, VDR, NTRK3, TM6SF1, USP18, MGP, GBGT1, ADGRA2, PRRG1, CX3CL1, NFKBIE, RGS11, AP1S2, HSF2BP, ADAMTS2, GALNT15, UPK3B, AACS, TNC, TGFB3, FAR1, TPM4, HOXA3, SLC44A1, ZBP1, LIMA1, PREX2, CSAD, TNMD, CACNA2D1, HRCT1, GRIK5, SOD3, SERPING1, NPAS3, PLTP, RALGDS, TRABD2B, NPNT, RBP1, SERPINB8, CSRP1, NEDD4, ALOX5AP, CDH11, PAX8, FZD2, PAK1, BOC, PEAR1, B3GNT9, SLC16A4, ACTG1, KAT2B, SGPP1, CALHM5, NHS, COL5A1, GPR35, CHN2, CATIP, SHANK1, GIPC3, ADHFE1, GPR176, COMP, CD34, CXCL17, FAM110B, SC5D, ABHD18, MMP2, GP1BB, EBF3, BIRC3, FLRT2, STAT2, PLAC8, DNASE1L2, OGT, GSN, FILIP1L, PPM1K, CSGALNACT1, TRPV2, CRYL1, TREM2, S1PR3, DAAM2, MECOM, DHX58, PLAG1, SESN3, AFAP1L2, MKI67, NCKAP5, EBF1, ZCCHC24, ACADM, TIMP1, MFAP4, SPARCL1, FOXO6, ADCY1, IKBKE, NRBP2, RBMS1, TRIM59, CLIP4, NR2F6, SKA2, SPATA6, ARHGEF25, ARL13B, DNAAF3, RTL8C, TUBB2B, BMF, MRGPRF, PYGO1, ID4, ACTN3, HMGN3, TLR2, PRICKLE2, MAML2, RHOJ, TFAP2A, ACTA1, SH3PXD2A, NEGR1, LRBA, GBP6, CLDN9, PDE4B, ANKRD37, CNRIP1, SOX11, AKNAD1, NREP, LDB3, IL34, LMO4, GXYLT2, FMNL2, TNFRSF18, LOX, PRELP, SH3D19, ARSB, ATP10A, HIC1, GRAMD2A, THBS1, KCTD9, SOCS2, CRLF1, PCDHGA4, DLX2, YPEL4, GPSM3, GPER1, ATP2B4, PSMB9, KIF5A, SUSD1, TMEM191C, CCL17, CPEB1, ZHX3, NENF, C3, CCDC194, ABI3BP, VGLL4, GLRX, FXYD3, TPM1, ENPP3, PLXNA4, CCDC184, NPY1R, CARMIL2, OAS2, VEGFC, PTMS, TSPYL4, MYADM, ATP7B, PPL, CCDC34, MAN2B2, KLHL33, FAM13C, PALLD, PKIA, EHD2, NARF, GNAI2, TNR, ADAM12, CEACAM1, PIF1, ARHGEF39, AKAP12, ATP11C, EFNA5, SPATA24, LRCH2, LGALSL, MAP3K14, GLIS3, PPM1H, ITGB4, F8, PIEZO2, PSCA, MIS18BP1, GPR162, FOXC2, CTDSPL, WFDC12, DTNA, CLDN2, C1QTNF1, CEBPD, MN1, PID1, LRCH1, POLD4, RGS5, SPATA1, TGFB1I1, ABCA4, ARHGAP33, NCALD, RTN4RL2, CYP7B1, MERTK, RSU1, PTPN6, PRC1, SLAMF8, GRIA1, SNCG, SLC39A13, DNM3, PARP9, COL27A1, NOG, FMN1, KRT19, KIF14, SLC5A9, TSPAN32, RASSF4, CRYBG1, KIZ, IGF2, PYROXD2, NR1D1, SLC43A1, GFRA2, EVI5L, IGIP, PLAC1, COL18A1, CAPN1, HTRA4, PLA1A, CXCL10, PCDHGA6, SAMD9L, DDX60, AP3B2, PCDH19, WDR6, TIAM2, STX1B, PRSS22, TNFAIP3, FAM162A, DEPDC1, ARHGEF28, KLF7, ELOVL6, NAGA, ARMC2, CENPE, PHPT1, EPHA4, ATP2A3, ANXA2, PLAU, GLI2, NEXN, GJA5, MAP2K6, CDKN3, ARHGEF9, GULP1, GEM, PSRC1, GFPT1, RUNX1T1, KIF18A, CHST3, SLC4A4, IZUMO4, SPACA6, GAS2, GGT7, NDRG4, CREB3L1, MDFI, FAT4, TST, MIIP, THY1, SMIM19, KCND1, HOXD3, NHERF2, GAS7, FEZ1, CCN2, CCDC122, NPAS4, AOC1, MPP2, BBC3, ANLN, TEAD3, CORO2B, LIX1L, KRT15, PDZK1IP1, OMD, SMCO3, SLA2, RNF207, CNN2, PCDHGA12, LIFR, TGFBR3L, TNFRSF25, IKZF2, RAB3D, DCN, MSMO1, MGST3, PPP1R3C, EML2, NR2F2, COL4A5, VILL, TMEM14A, GGT6, COL5A3, ANXA8, METTL27, COL1A2, CLEC2D, CXXC4, H3C14, TG, KLK14, SYNGAP1, NPPB, DDR1, LPAR4, PRKCA, ANXA1, IFITM2, SYCP1, LGI4, RFTN2, CLU, RECK, IDS, TCF25, KIF4A, UNC13A, CAPNS2, DYSF, CALML4, MCCC2, MVD, CDH13, FZD5, TNS1, SIK1, SEMA3F, DNM1, HACL1, FGF7, CPQ, MYLK, RASGRP3, CDH2, RNASE10, SLC9A9, EGR2, JUN, RNASE4, DSE, TYSND1, STC1, CD82, DIAPH3, CDHR1, MYCL, RBM43, SDC2, PAPPA, TNFSF12, NLRP2, LCAT, CAVIN3, TXNIP, MMP19, COL4A6, LAMB3, PRKN, LTBP4, KLF12, CLVS1, CASP14, FMOD, UBQLN2, NFIX, IL1RN, CAMK2A, NOS2, RNF144A, DOCK1, DCHS2, HSPA2, ZMIZ1, CCDC102A, CACNA1G, KRT13, TLR3, FCGRT, SLC1A3, FDPS, CSDC2, EPHB6, ARHGEF19, PAQR4, ARID5B, PLEKHF1, GPR17, WNT4, SEPTIN11, AFF3, TRPV4, EFNB1, STARD4, KATNAL2, ZMAT1, JAK3, AQP1, ORM2, CCDC148, CP, RUNX2, HMMR, PWWP3B, FCRLB, CYP46A1, B2M, KCTD7, CCDC152, H1-4, MYL9, IQGAP3, PRRX2, DPEP2, SORBS2, ECT2, GNAQ, P4HA1, TMCC3, SUSD6, RNF144B, LMO7, CSRP2, FAM20A, LBH, GBP3, H1-2, PJA2, ITGA2B, CLDN19, EOGT, RAB6B, MICALL2, GLS, MT-ATP6, SRF, TRIM65, RPGR, LCTL, CLCN6, MMP9, LGALS4, COL12A1, MLLT3, HTRA3, KIF21B, TIAM1, FBN1, LLGL2, GGN, ADRA1D, FKBP14, ANK3, SYNE3, PAPSS2, TENT5B, ABCG2, PTPRF, PRRX1, KLHDC8B, NNMT, CCN1, PGK1, ARAP1, PLEKHA6, TMEM45A, PTPN13, DUSP15, KCNK3, SEMA6D, COQ8A, TNFAIP6, COL11A1, CNN3, EFCAB3, CELF2, WDR19, PRR11, MYL4, ACP3, STAT3, INKA2, RGS3, TRIL, ADGRG6, ABCA1, CREB3L2, CD33, HSD17B7, PLCB1, ZDHHC9, DPYSL3, EPHB3, ANGPT4, SLC2A6, OPN1SW, SFRP2, RNF32, RGS4, TLCD3B, STX11, LMNA, RCN1, SPRY1, LSS, KRT7, ARRDC4, SLC46A3, PDE8B, ARHGEF40, PKDCC, CD248, HMGCS1, H2BC4, TSC22D2, ADAMTS4, PCDHGA3, DLK1, GCNT4, MBD5, A4GALT, GJC2, NRGN, CAVIN2, ZFP36L1, TRIM68, PHACTR1, FLT1, TBXA2R, PARP12, LRP1, CXCL5, HACD4, ITM2B, TM7SF2, SFXN3, TCF7L2, H2AC11, SSPN, CFB, H2BC9, ARMCX4, MICAL1, SMAD6, UBE2C, DRAXIN, CRISPLD2, PPBP, ZBED3, NFKBIZ, CARNS1, SIX5, GNA14, PLPP1, TRPM6, CFAP100, ADAM19, SELENOW, DQX1, PDZD7, SUSD2, LANCL2, DLC1, SLIT3, ESR2, TPM2, GSTT1, UNC13B, MBNL1, RASL12, PCDHGB1, PCCB, PLCB4, SVEP1, APOL6, HOXA1, EDNRA, RGN, LRRC4C, STXBP3, SLC12A5, PRKG2, FST, COL1A1, SEPTIN6, GGTA1, MT-ND4, ASPA, MIDEAS, NFIA, HECTD2, CCDC39, CAVIN1, SCN10A, AGER, PTCH1, PARPBP, PHETA2, ZC3H12A, H3-3B, MT-ND6, COL3A1, GDPD3, GPC3, MBNL2, HLX, DDO, NOL4L, RHOBTB3, MT-ND2, SSBP3, TNFRSF14, KLHDC8A, GPR39, AK3, ZNF423, RIPPLY1, ELL2, EPB41L4A, CALU, C2CD5, CFAP36, PAWR, NANOG, CYP1B1, SARDH, SACK1D, ITIH2, CTNND1, NGLY1, ULK2, ADAMTS14, ERBIN, PI15, GAS2L3, PDCD4, PCYT1B, FUT7, CASP12, SCN7A, ADAM33, SHROOM3, LCLAT1, MYLIP, FABP5, ARAP3, PROB1, COL6A2, FBLN2, OXR1, APOD, COL28A1, INPP5D, KLHL28, JARID2, SDR39U1, S100G, CDKN2D, PPP2R3A, COL8A1, INHA, ZBTB7C, IRF7, MAN2A1, GPC4, SMARCA2, CYGB, MINDY2, COL9A3, GPR88, CNGB1, RUBCNL, CDC42EP1, CCN4, TET2, TRIM7, ITPKB, TEX26, ACAT1, SV2A, GNG2, PARP14, SH2D3C, FHOD3, PCDH18, EFHC1, DHCR7, HDGFL3, TMEM184A, MSRB3, GBP4, TBX6, EPOR, LXN, MTHFD2L, ECE2, MAMDC4, COL17A1, SYNPO2, SOCS3, AFAP1, BCO2, TCF4, IRF9, NCAM1, S100A11, BMPER, RAB11FIP2, SPAG6, MAP2, EEIG2, APP, PTN, DSTN, TMEM119, VIM, YY2, CCND3, PLP2, MVK, SYNPO, HMGCR, ERG28, ABHD14B, BTBD2, IRF5, KAZALD1, TRAPPC6A, NUCB2, SMOC2, CMPK2, EDN1, ADAMTS12, BCL9L, CBLN3, BNC2, COL6A1, TMEM204, PTCH2, ABRACL, SH3KBP1, NUAK1, P4HA2, SORBS3, CD109, AMT, CDC42EP5, CD46, FKBP1B, SMAD9, RHBDF2, KDELR3, RP2, TNRC18, ALDH3B1, PDGFRA, APLP2, BDNF, FHIP1A, HES1, LAMA4, SPTBN1, CPEB3, PCDH7, GPR85, CREB5, TNXB, SMPD3, NIBAN1, TEK, TTC28, EPB41L4B, ZHX1, N4BP2, MTURN, ALDH1L2, GYS1, SSBP2, TET1, PNISR, ADAMTS15, S1PR1, PRND, GLDC, PDGFRB, SLC25A23, ATL3, PSMB8, SHPK, LRRC55, ACAT2, OSR1, ANP32A, LIN28B, SLC29A1, RUSF1, IL6, PXMP4, MAF, SENP7, PRR33, ITGB3, SLIT2, DGKI, IQANK1, MYL6, FDFT1, FBXL16, ZFHX4, TRERF1, KLHL38, DCHS1, BICDL1, PDGFC, CXCL16, IL6ST, TMSB10, CDC20, PORCN, GATA3, DOCK11, ADAMTS16, VWA5A, FBLN1, MXRA8, NEK6, ZMYND15, P3H3, DUSP8, PRKAG3, JAM2, OGN, SLC25A29, PCDHGA9, ACADSB, KCTD14, PPIC, P2RX7, EXOC4, CPEB2, PRUNE2, PLSCR2, SNED1, PEG10, PRELID2, PYCR1, DYNC2LI1, PLEKHG4, TLR1, ARSJ, ISLR, UBE2E2, PDGFB, SEMA6A, HERC3, C4B, STARD10, TMEM176B, FSTL1, TMEM255A, SLC35G2, PCDHGB2, LUC7L2, HSD17B14, MEIS1, GDPD2, SAP25, NOL3, LGALS2, PPP1R3B, RIN2, AMOT, MSRA, BACH2, LRRC56, MOSPD2, ENO2, LCN2, SAMHD1, TAGLN2, NYNRIN, CCNA2, ABCB11, ATXN1, ANXA6, GREM1, EMX2, CACNB2, RASSF2, PKD2, ATP6V0A4, FOXRED2, KIF26B, CTDSP1, RAB30, RNASEL, TRAF3IP3, DAG1, ERRFI1, BNC1, XRRA1, POSTN, NFATC2, MAGT1, ADGRB2, ABLIM1, ISM1, PSTPIP1, SGCE, THPO, SOX8, FAM135B, ROR1, AGT, PLPP3, CCL8, TMEM35B, ANKRD55, IGFBP6, DPEP1, CCDC74A, PRSS27, EPAS1, MAN1C1, MAPT, GAL3ST2, RNF150, MORC4, CCDC8, G2E3, CDC42EP3, NUSAP1, FNDC3B, CRIM1, SLC8A1, BST1, LBP, COMMD10, LDHB, GARIN1B, RASL11B, APLN, VCAM1, EGLN1, RTP4, RBP2, SCP2, CELF5, CALCRL, CALM3, NFATC4, CAPN6, NFKB1, PCDHGB4, ZBTB16, SERPINB2, FHL2, THSD7A, PPP3CA, KIF11, H1-0, SH3BGRL, TNNI3, KCNN3, LDHA, ALDH1A1, ACSS2, RNF125, H2BC18, PNRC2, BGN, INHBA, WNT5A, PCDHGB7, FRAS1, PCDHGA8, ASPM, F3, PPFIBP2, PTGIS, SGCD, DEPP1, ISG20, STON2, CXCL1, COL5A2, RGS8, NNT, IL15RA, ABCD1, PLEKHH2, TUBA1A, INHBB, LRRC17, AMMECR1, HYLS1, CYB561, DPT, GNAO1, IFITM1, ADAMTSL2, HAS2, GLT8D2, SYNC, GALE, TMEM176A, FNDC1, GLP2R, TCTN2, CCDC80, RORC, CARMIL3, MMAB, DGKA, DCXR, ADGRE5, GPC6, PAK3, TMEM175, EMC2, ALDH3B2, FNDC7, GSTM2, ANGPT1, KIF20A, CHST12, DGLUCY, TRIB2, MXD3, CARD10, PHYHIPL, PAPPA2, MR1, MAPK8IP1, LPP, FSCN1, DCLK1, ADM, MAPK11, UGCG, KLF13, FOS, EML1, PKP2, LSP1, NHSL2, COL16A1, LAG3, PGGHG, FGFR2, APOBEC1, FXYD1, H3C2, CASP4, SELENOP, SLC12A2, CCNB2, PER1, CDC42EP2, PRDM11, APBA1, GREM2, RAB27A, EPB41L2, PMVK, ALPK1, CAPN5, SMARCA1, CUBN, PBX1, PCDHGB6, MTERF2, CDKL2, SYT13, CTSO, TRO, NXF3, RBM3, SFMBT2, JAG1, RASL11A, SLC16A3, ARHGAP31, COL6A3, BORA, SH3RF3, AJM1, BICC1, EPM2A, LPL, IL18, ADAM11, GBP2, EGLN3, GALNT18, LCA5L, PLXNA3, TLR6, COL6A5, ZYX, GPR146, KLF6, RNF213, KIF23, RAB32, UBE2L6, INPP1, IL13RA1, CISH, CNGA2, PROS1, BMAL1, SQLE, PIPOX, ME3, VGLL3, CCNG2, LRP2BP, LGALS3BP, MTSS2, GALNT9, MORN2, WDPCP, ADGRD1, SLC25A24, RAP2A, XBP1, CDKL5, PFKFB3, CHRD, MARCKS, BASP1, GLIS2, CAST, TSPAN2, PTGFR, TNFSF13, GAS1, MDGA1, DENND2D, PAXX, ATP6V1G2, SCRN1, NEK8, VEGFD, SCN2A, RHOV, STAT1, GLIPR1, CASK, PIK3IP1, STEAP4, ADGRG1, XPNPEP2, ATXN7L1, CAV2, PDK1, SPIB, LNX1, SNX18, IL1RAP, OCRL, DAP, RERG, BCL3, ANG, MGLL, GLIPR2, ZFP57, MXD4, TFPI, CPED1, HYKK, SAT2, ATP2B1, HCN3, VCL, CTXN1, UNC13C, MOB3A, TMPRSS6, TAS1R2, PIMREG, SAMD10, RRAS, PKP1, GRPR, KIRREL3, NOD1, NRIP2, SORCS1, GNB4, SEMA3A, SEMA3B, SETBP1, PMP22, SULT1A1, LGALS9, EHF, RYK, WT1, S100A16, GNG12, FAM171A2, ENPP2, PSD4, OSR2, AKAP13, TPI1, HGF, ZAN, CPLX2, PNRC1, PLCD1, TGFB2, FAM43A, ANTXR1, ADAMTS6, RCN3, MBLAC2, ITGBL1, PDE1C, TMEM123, MID2, TMSB4X, IDI1, SERTAD4, TSPAN17, MAGI3, XKRX, TMEM107, ARL15, TICAM1, PRR22, TRPV1, ARHGAP18, ADAM23, NSDHL, LAMA5, ANKRD35, SERPINF1, SRI, GPHA2, PTK2B, SMIM40, FAM107A, DLGAP2, FOXS1, CNTLN, MRAS, CRIP1, MOV10, IGF1, KAT6B, HOOK3, GPRIN3, AKAP7, CFP, FAM168A, ASAH2, BAHCC1, MX1, SPP1, KLF8, TLN2, SOX5, CEP112, STAT5A, RP9, ANO1, MTSS1, NOTCH1, TGFA, ATP1B2, FZD1, UBA7, CFAP46, RAB27B, UBD, CACNA1C, MAB21L1, SNAI2, ACVR1, BCORL1, ARHGEF15, MCC, C1QTNF5, PPARGC1A, NPFF, PHF19, ZC2HC1A, GHR, DBT, CD74, H2BC8, MEGF6, IL1R1, LRRC32, CRIP2, WNT10B, SEC16B, TCF7L1, LY6S, DISP2, NMI, LPCAT2, GBP7, PDP1, HEXIM2, PRRC1, CD38, CAPS2, IFI44, RFX5, RAB36, PLD1, CCNG1, CYB5R3, CCND2, ESYT2, RBMS3, GNPTAB, GFRA1

Column: PTR-40-6154-s001.xlsx-Sheet1-Unnamed_81
Genes (556): HOXC13, AHR, PROKR1, KLF8, GLIPR1, EMILIN2, SERPING1, IL18RAP, SNCG, LSS, IFI44, NSDHL, CD34, KLHDC8A, MYCBP, PAQR4, DUSP6, KLF2, S100A1, LCP1, SHISA4, CELF5, PDK1, HMMR, A4GALT, E2F8, MUC2, ACTA2, PLAC1, NPNT, NLRC5, PIMREG, EGLN1, ANKRD37, CRIP1, TK1, ARF4, SLC4A8, CFL1, IL1RN, NPPB, PCDHGC4, CCL8, GLIPR2, ADAM8, LIF, BIRC5, BAMBI, ERG28, LMOD1, SDC3, LIMS2, TYMS, TPM3, LIPG, RAB27A, ARHGAP18, CCNE2, ISM1, EGR3, REXO2, S100A13, IL11, DLK1, GPR39, ORM2, IRAG1, UHRF1, PLAU, H1-4, P4HA1, UPP1, RIPPLY1, PCYT2, CCR1, LNX1, STARD4, CENPE, DUSP5, P2RY2, MKI67, GLI1, GFRA2, RNF128, TNFRSF12A, FAT2, PRKG2, PAPOLB, FOS, TPM4, PTGER4, GGT6, ASF1B, HES1, BSG, LMNB2, TLR3, MATN4, IRF5, MIS18BP1, PMVK, FLRT3, KIF22, CCL2, DNAAF3, IL36G, TUBB2B, VEPH1, CIART, NUSAP1, GPR35, ARRDC4, OMP, TLCD3A, MYL6, EHF, IQGAP3, LMNB1, OLFML2B, TUBA1B, STARD10, CLIP4, GSTT2, SEMA7A, RBM20, P4HA2, KLF6, STON2, MFAP4, FDPS, DUOXA1, BNIP3, SORBS2, AURKB, PRELID2, CCNA2, TMSB4X, ACTA1, HTRA4, MELK, CNIH2, SLC5A9, TM7SF2, ANKLE1, FHL2, LOXL2, FAIM2, SH3YL1, TNNT2, RASGRF2, TUBA1A, CSRP2, CDHR1, ADAMTS16, NIBAN1, SPRY4, CCL17, HAVCR2, MVK, GREM2, CALML4, H2AC6, CDC6, COL6A3, PTK2B, LGALS1, GBP3, PCLAF, KRT16, AACS, HMGCS1, EGR2, LFNG, MPP2, IRF7, LRP8, SLCO3A1, PHLDA1, LACC1, PALM3, H2BC8, GBGT1, TRPV2, RASSF4, NLRP2, TLCD3B, TUBB2A, MYADM, CBLN3, GAPDH, IGFBP7, ADAMTS1, LXN, DPF1, ANXA1, SV2A, KRT13, MAP3K14, ETV4, BOK, TBR1, H2BC4, NRXN2, PCOLCE2, SQLE, PTN, SERPINE2, GAL3ST2, PFN1, KLK10, CD248, KIF20B, THBS1, GPER1, P4HA3, SLC25A25, IDI1, PPP1R13L, CDA, BAAT, CCL11, PFKL, ARHGAP22, ISG15, BCL2L15, ETV5, GRIA1, STC1, CCL7, SLC16A4, TRAF1, PCYT1B, SHCBP1, ANKRD35, FDFT1, PKM, KLK6, CCDC74A, DHX58, DEPDC1, SELENOW, S100A10, NME1, SLC16A3, KIRREL3, OASL, RGS11, CDH23, CNGA2, CXCL10, NDRG4, MAPK11, ULBP1, H2BC13, OLFML3, SMOC2, ROCK1, H3C4, CNTD1, HVCN1, POLE2, USP18, MYL9, SPIB, KNL1, CALM1, GALNT18, ZAN, AQP5, CCN2, SERPINE1, MRNIP, ECSCR, UBE2L6, DGKI, RAMP3, ATP1B2, IL1A, GDA, NFKBIE, SLCO2A1, FGFR3, RTN4RL2, CLU, SCN7A, KRT7, SAMD9L, SCD5, TAGLN, NUP62, FKBP1B, RBP1, PKP1, SYTL2, TREM2, H3C2, FBLN5, MAFF, SUV39H2, IL33R, DCHS2, ECM1, CLIC1, TRPM6, NPAS4, ORM1, CASP1, H2BC12, HSD17B7, DRP2, NANOS1, PHF19, SLCO4A1, WFDC12, ERICH3, UBD, NR4A1, TAFA5, ACSS2, TUBB6, GBP2, GJB5, COL12A1, ANXA2, PRSS22, MLF1, AK4, HSD11B1, CDCA8, MSMO1, MGST3, NFATC2, CLDN19, PWWP3B, HIGD1A, TENT5A, IP6K3, CYP51A1, TLR1, MMP9, FHL1, ACLY, MYLK2, LGI4, MT-ND1, TIMP1, TEC, FYB1, SPON2, KLK14, TNC, LRRC14B, H3C6, TNFAIP3, TMSB10, CCL20, UBASH3B, DDX60, KRT17, DCK, DUSP8, CDH17, APOL6, PGK1, GBP4, TRABD2B, IGF2, EGLN3, TAGLN2, PRC1, NBL1, CYB5R3, VTCN1, CDCA3, TPI1, CD24, TM6SF1, H3C10, GRPR, PLEKHG4, IFIT3, LGALS2, HMGN5, LAMB3, NOG, ARHGAP20, FMOD, ADD2, PRSS27, FAM162A, NRGN, MX1, CPEB2, FAM135B, ENO1, IFIT1, TUBB3, AQP1, MYBL2, TMEM45A, UTP14C, RASGRP3, SSC5D, FNDC1, SH3RF2, ACSL3, GBP7, PPP1R3B, PLEKHA4, GCH1, NDRG1, ENO2, TAS1R2, ALDH1A1, NUF2, TCF19, CDKN3, COL5A3, ESCO2, COL6A5, H2AC11, ANKRD33B, RSAD2, DBI, CSF2, CYP11B1, GPC3, GGT7, SAP25, COL2A1, RAET1E, COL28A1, ADGRE5, HAS1, HMGCR, SEMA3G, CCDC88A, CALM3, LRRC17, FABP5, FOSL1, GALNT9, TUBA1C, ALDOA, PLOD2, LRP2BP, COX20, BST1, CREB5, SC5D, LDHA, GCAT, PLB1, SPP1, NAALADL1, CYP4B1, HAUS3, MT-ND5, FLT1, RMI2, ETV1, APLN, CCN1, KRT19, PSD4, PDE2A, RNFT2, ASPN, MT-ND6, FIGNL1, STMN4, ELOVL6, NRM, IL6, GMNN, OAZ3, MIF, MX2, ABI3BP, SLC9A5, PTGER1, TSLP, RGS8, MCUB, TMEM236, PFKFB4, MVD, PARM1, PAPPA2, OAS2, PTMS, SP100, APOH, PPL, ANXA8, DDAH1, CENPF, PLA1A, IGF1, RIPK3, FAM161A, SPARCL1, LY6D, NEXN, PLK1, RFX2, DHCR24, FXYD3, DHCR7, ANKRD1, JUN, FXYD5, FAM111A, CSDC2, S100A11, SUSD2, SAG, WT1, H2BC9, SLPI, PAX8, KIF20A, EPHA4, PGAM1, TNMD, ACAT2, MMP17, BUB1, ENO3, DHFR, S100A6, ASS1, ATP6V0A4, GNA14, MARK1, PADI2, SLAMF8, RELT, EGR1, SPRR1A, S100A4, GPHA2, FBXW10, GALE, DUSP1, SOD3, NAV2, ACTG2, FMN1, BAIAP2L1, CEP290, TUBB4B, SLC1A3, CENPM, PDZK1IP1, RGN

Column: PTR-40-6154-s001.xlsx-Sheet1-Unnamed_82
Genes (1514): NLE1, GTF2F2, PHF5A, CREG1, FAM89A, MRPS26, GRIN3B, DUSP4, TXNDC2, CEBPB, ST6GALNAC4, NOC3L, DTWD1, NUP62, CTSA, NGDN, CSNK1E, PRKCG, SLC25A30, DUSP9, CHMP2B, IL1A, ADI1, DDN, DND1, SIRAL1, FOXK2, COL11A2, LRIG3, MRPL44, RNF11, SOCS7, SIAH1, GLUL, FITM2, RBM14, SPG21, GRHL2, TCF23, SLC6A9, SINHCAF, CLP1, TIMM10, UTP4, CDNF, RND2, NME6, LCP1, LONRF1, PRMT3, CCNJ, OBSCN, BTG3, HTATIP2, SLC35E3, LGR6, INSIG1, TESK1, FGFR1, DDRGK1, RGS17, ARL8A, PCGF6, RNPS1, SLC22A5, KLF16, EIF1AD, HSPH1, DVL2, VWA3A, RNF185, MOSPD1, FNIP2, CILK1, BANP, CCDC170, FASTKD3, PRPS1, PSMD1, SLPI, ZNG1A, AEN, HMGB2, SERPINA9, COX5A, DERPC, BRI3BP, BLOC1S2, ITPRIPL2, NUP153, PARD6A, ATP6V1F, TTC1, HSPA14, LRP12, TENT4B, OGA, KAT5, CDK5R1, MDM2, ARV1, THUMPD1, FAM151B, NOL10, PTP4A1, PRDX6, RPL34, MAFG, NIP7, ATG9B, MARCHF8, VPS11, TMEM268, ATP6V1H, TRIM33, HAGH, RPLP0, FRMD8, ORC2, UBC, VWA1, ITPKC, JPH2, MED26, RPL26, MRPL38, SURF6, GNPDA1, UTP15, MRPL47, HMGA1, SLC25A1, DGKD, NECTIN1, NVL, LIN52, ABCB6, SPNS1, ZDHHC18, APEX1, MCRIP2, PATL1, GGA2, MRPL16, CD300A, CASZ1, ARRDC4, IRX1, PTGS2, CYP1A1, ABCF2, TCEANC, UBB, SIX1, GML, BCCIP, B3GALT6, COMMD8, NOP9, DDX54, BYSL, CELSR1, ERCC5, MACIR, RHOV, SYPL1, PACC1, XDH, UFSP1, TMEM140, TMCO4, ZNF496, POLR1E, GET3, CASP2, NSMCE4A, LZIC, RPA1, PMEPA1, SMCR8, DEDD2, FAM174C, ANAPC7, PLCXD2, SAXO4, WNT9A, LRRFIP2, SCAND1, AIG1, ATAD3A, CDC34, SMG5, TDRP, ICA1L, PNO1, B3GNT4, GHITM, GRPEL2, BTBD10, FAM221B, DGKE, SMOX, LCOR, DENND2C, LYAR, DUSP1, MTIF3, HGS, MMP13, INIP, MREG, UBE2O, ZBTB2, ICA1, CBFB, MFSD6, EDA2R, POLR3A, ALOXE3, TRMT1, ANKMY1, RPS19BP1, HGH1, PDCD2L, PIWIL2, LRRC8D, GALR2, HEBP1, ANAPC16, HSPBAP1, TRIT1, TXNRD3, LETM1, RTL10, BHLHE41, SLC41A1, FUCA2, LYST, MIEN1, MATK, GBA1, NOL6, TIGAR, ZNHIT6, XYLB, VMA12, GTPBP1, DUSP16, CFAP300, RPS12, UTP14A, LMTK2, CNGA3, GPCPD1, FLNB, PGAM2, SBK1, USP30, SCG2, RHO, CCDC117, AVL9, YRDC, SPRYD7, GRN, KCTD19, JAGN1, TSHZ1, MFSD11, DNAAF2, ATP6V0B, GRIN3A, PLEKHA3, FBXO33, TMEM38B, SLC43A2, PSMA5, ARHGAP44, AMPD1, SOX4, PLK3, CCNY, THOP1, MAFK, RASGRF2, NEK10, ARF6, IQCK, DDX52, TREML4, CDT1, CLCN7, ABTB2, ANGEL1, CITED1, COMTD1, CHPF2, NAA16, TOR1A, DUSP10, CDH24, CRELD2, RPS14, GIPC2, RIOX2, KLF10, SRFBP1, TWNK, PIP4P1, POLR2G, NXT1, ZSCAN25, UPP1, MXD1, RIOX1, SLC10A3, EIF1, SMIM26, PRSS16, TRIM6, SCAMP1, FXR2, FIZ1, BRD2, SLC61A1, COX7A2L, BLTP3A, ITGB2, PTCD1, SLC66A1, GPAT3, LRRC47, GTF2H1, SLC25A5, DRC9, FGF17, RNF183, MECR, SMNDC1, CNPPD1, SIX4, DPH2, SLC3A2, PKDCC, ZMYND19, FGFBP1, EEF2, FNBP4, ZSCAN20, NDUFAF6, CDV3, CSF1R, ITGB7, RBM19, GRAMD1C, THG1L, LAPTM4B, HSDL1, RPF1, EAF1, STAR, ITPA, SLC40A1, AAR2, ZFAND2A, OTUD3, DDX21, ZWINT, CYP27B1, NHLRC3, MYH11, PSMA3, PROCR, PYGM, RGS9BP, ZC3H12C, SLC7A1, ADPRM, DNAJC25, RPL13A, H4C8, PRR18, GLRX5, EEF1A1, SIRT1, RPL12, ABI3, CHRNB2, PEDS1, CD68, WBP2, RYBP, CYB5R4, GPR137B, SDCBP2, RABGGTB, UTP23, WDR74, ATP8A2, NOB1, PLAGL1, FAM13A, TALDO1, NPC1L1, INTS12, ARL4C, RPL14, VEGFA, ALS2CL, PSMC4, CDK2AP2, SLC25A38, RPAP2, AMDHD2, RBM38, KLHL21, HBP1, BTBD6, YJU2B, GGCT, SMN1, USP31, ABHD5, TMEM201, PLET1, NKAIN1, DNHD1, HOMER3, RAF1, BATF3, QTRT1, WRNIP1, RIBC1, HMOX1, HAPLN3, GPN2, TEX2, ELAC2, RPS20, PRMT6, SPRING1, JMY, DHX37, TOMM20, AVEN, PTGES3, PSMG4, NR1D2, PRTG, P2RX7, PIGW, SLC35B1, PDK4, TRMT10A, SGPL1, SCO2, ZMYND12, KBTBD2, RPP30, CSPG5, CGAS, GGPS1, DCUN1D3, DNAJB6, RPL8, TRMT61A, ADRM1, SLC5A6, CRY1, ALCAM, PRMT7, NACA, SLC25A51, ANKRD33B, BAZ1A, UTP20, TRIB3, PDZK1, BEND6, HEATR1, PLEKHO1, TMEM236, TXNL1, TMEM132B, GCLM, LAG3, TCHP, NOMO1, MED28, EIF5, AFG3L2, MSANTD3, UAP1L1, PIM3, TMEM202, CCNF, ASGR1, CISD1, RMP64, CALR3, BRF2, OPN3, NCBP1, MB21D2, PES1, ACOT2, EXOSC4, BDKRB2, THUMPD3, MED7, RPS19, CD37, FAF1, MRPL22, REPS1, MANF, PPP2R5A, AMZ2, PRDM4, KRT76, RPL3, AASDHPPT, KCTD6, SP1, APOE, ZFAND5, ASNS, MCOLN1, WDFY1, PARD6G, DOK3, POGK, PRKAR1B, KAT8, ACADL, FAM220A, NOC2L, TBC1D15, PIP4K2C, ELOVL4, EEF1B2, PVR, TMEM158, GRHL1, CCDC86, RENBP, ABCC2, GSTA5, ZBTB21, GLA, APC2, GCLC, PLB1, CD300LB, MPZL3, DHX8, UCK1, B3GNT6, EEF1E1, PIAS4, NPHS1, PSMD2, ATG16L1, SEMA4D, TEX14, CLN5, PDE4D, MYLK2, MORC3, VAT1, NUDT9, CLDN4, STRBP, PHF23, RNF44, DBR1, CSNK2A2, ENPP2, ME1, AFG2A, ORAI1, RPP40, TRIM63, LPIN2, TBCEL, TMEM11, ADAT3, SOD1, PSMC2, RCAN1, EEF1D, TRMT6, MOCOS, CEP57, CHCHD4, MRPS18B, NUBP2, ZC3HC1, SARAF, NOLC1, CYTH2, UBA52, MCTS2, FLVCR1, CASKIN1, VCF1, ZFPM1, TEDC2, TADA2B, RETREG2, FOXJ3, EVPL, PARD6B, CXXC1, TMT1B, ARL4D, OSTM1, DUSP12, CPSF4, PWWP2B, TDG, MRPS31, SCO1, TRIM37, HELQ, PLK2, PDXP, RACK1, ARL4A, LRRC70, DNAI2, C1QBP, STK35, H3C2, NADK2, SNIP1, WFS1, DNAJB9, SMG8, DNAJA4, HSPA9, IGHMBP2, WDR75, MED10, RBBP4, NR5A1, POLE4, NFIL3, TEX10, PRDX1, XPC, ARRDC3, PSMA7, ATP13A4, KLHL11, ESPNL, NNAT, ATF1, TRIM36, VAPA, DDX31, UPF3A, CSRNP1, ABL2, B3GALNT2, RPS28, CHIC2, COPRS, RMC1, PABPC1L, USP7, ACSBG1, BAAT, RRAGC, LCT, ATXN7L2, LSMEM1, STRAP, PPDPF, SNX8, RSL1D1, URB1, PRPF4, NFKBIB, NR4A3, SLC17A5, CCT5, RAB20, SLC25A44, NEO1, SLC7A11, CTSL, CCT2, SMG9, CNBD2, HMGCL, PTRH1, UTP18, AMHR2, ERN1, ZFP36, SEPHS2, DOHH, KRT8, HVCN1, SLC49A4, GRTP1, POR, GADL1, HGSNAT, TOLLIP, GTF3C5, AKAP5, TLCD2, ZPR1, RANBP9, DGAT2, MAK16, POLR1C, COA7, ATP1B3, UBAP1, H2AJ, ZDHHC14, KLHL24, GON7, ESAM, SYNGR1, VPS26A, PITHD1, PRRG4, ZBTB43, PRUNE1, DUSP2, HSF2, TAF4B, MRTO4, RAD54L2, PTDSS2, CIAPIN1, IL12RB1, NDUFAF4, OIT3, IRF2BP2, TMEM120B, PPIE, MARCHF10, UBE2F, STBD1, GRPEL1, UQCRFS1, KTI12, RAD23B, ZCCHC10, RAB3IP, LRRC49, TLE1, TAF1A, WFDC3, SEMA7A, CTSK, ZZZ3, KLF11, TYMP, PCBP1, AARS1, RRS1, DMRTA2, VPS18, GNL3, EIF3F, GAREM2, LRRC71, LAYN, PPCS, MCM2, DACT1, NAPB, RNASEK, TCTN3, RCL1, GCH1, ATP6V0C, ZBED5, SERAC1, MED31, ZNF18, AKT1S1, DUOXA1, APBA3, SIMC1, EPC1, EEF1AKMT4, RPS29, NYX, MIF, ETHE1, NOL9, CNBP, PHKG1, GSTA1, SLC35E4, RNH1, FHOD1, DERL1, SLC38A7, FYRD1, PPP1R15A, HSPA8, MCM5, DLGAP1, PTGES2, MTMR2, CYBRD1, CDKN2AIP, USP39, KATNA1, SLC1A4, EHD1, ATF4, NOA1, IER3, FBXL22, CMTR2, RLN1, SLC30A1, SRP68, SAYSD1, PSMC5, GSTA3, CNTF, HPX, TBC1D17, ESD, WDR89, GFER, TDRD6, GADD45G, ABCC4, ATP6V1G1, HMGA2, PIM1, RPL29, SCML4, ZBTB24, ATG4B, SAMD8, RPS4X, IL36G, LRRC59, TBX2, RAE1, SMAD1, ATP23, TNFRSF21, RPL32, GEMIN2, ZXDA, MFAP3L, MEF2D, LRRC14B, TFCP2L1, NCEH1, CTSB, PHAX, LYRM1, B3GNT2, COMMD2, MMD, SLC35H1, ATP6V0D1, IPMK, UCHL5, DIP2B, PHOSPHO1, DNAH10, SQSTM1, PIKFYVE, AHCYL2, YPEL5, PSMD4, TAF1C, MMP10, ABHD4, RNF149, SLC23A3, DNAAF5, DNMT3L, SRPK1, KLC2, PTPRCAP, GTPBP6, TIPARP, ATG14, GADD45A, H4C1, SLU7, CIART, RAD9A, ALS2, TAF5L, DENND5B, RELB, TMEM179, ATG12, TMC8, CDCA7, SNX30, POLR2H, SAT1, WFIKKN1, IRX2, ATP6V1B2, NQO1, CLBA1, AFG2B, LAMP1, METTL13, BLCAP, PDCD2, BRME1, DIS3, HMGXB3, COQ10B, MRPL45, RPS8, RNF19B, NEURL3, WDR5, TAF7, PGRMC1, ING5, EXOC3, RPL18, KANSL2, MDN1, TAF6L, RUSC2, JADE3, POLR1D, SURF2, SPIRE1, NSUN2, MOK, RPLP2, FZD3, ZBTB39, AOC2, LEPROTL1, ACOT13, RAMP3, PSMD7, GRWD1, CLN8, DCUN1D4, OTULIN, MRPS30, KIF2A, LHFPL2, MEF2B, POLR3E, VWF, METRNL, RAD52, PPAN, LY96, GABARAPL2, CREM, TRMO, H4C9, GSTM1, GNA13, EIF6, HARBI1, PGAM5, TENT5C, PWP2, KPNA1, PHF21B, GSTO1, SHMT1, ITGA7, SUN2, TMEFF1, PSMG3, TNFRSF12A, WDR73, MICU1, ADM, GDF15, HHIPL2, HSPA5, GSTA2, UBE2J2, NAGPA, PAPOLB, SIK2, CCRL2, PBDC1, PPM1D, CDC42SE2, RHEBL1, TFAP4, DDX39A, SLC39A6, GP5, ABCG4, ILRUN, MSH3, SNX22, NPC1, SLAIN2, CCDC174, TMEM183A, FTL, TBPL1, DDX18, NLRP3, CD320, TRMT10C, SLCO4A1, CSTB, RAB43, MAST1, CERS1, SDAD1, TBR1, MOB2, MTTP, SERPINF2, FGF21, EMB, MEP1A, PPFIA4, SLC35F6, BCL2L11, ATG101, TSR1, RRP12, CAT, ADPRH, RPS11, GPRC5B, CCT4, LRRC8B, PGD, MBNL3, MEGF10, TGIF1, IL20RB, SGTA, SLC39A10, SLC1A2, SLC5A5, ODC1, NCOA3, ABR, LIN37, RITA1, TMEM81, GSTA4, RRP9, IL33R, CTDP1, AVIL, BCAS2, RPS5, PLEKHG6, NID1, C1QTNF12, GLYAT, BAX, VASH2, IDE, PPARD, FDX2, RRN3, NR1D1, CD274, EEF1G, ADAT2, TMEM192, TIMM23, FOSL1, HIVEP2, PHOSPHO2, CCL25, GTPBP4, SLC26A6, TARBP1, ELAVL3, RPS25, PLEKHH1, SERPINI1, SLC5A3, BOLA1, RPS3, RASGEF1B, CLPTM1L, BAMBI, SRM, ATP6V1A, DYRK3, HSPA4L, DHX29, CSRNP2, VPS37B, UVRAG, IFFO1, ABT1, TRIM27, OLR1, PRR7, RNF225, EEF1AKMT3, SRXN1, FLCN, RCC1L, TRIM17, WASHC5, MOAP1, VAC14, PUS1, PRKX, POLR2C, CSTF1, GADD45B, IGF2BP2, MTRR, PSMD14, CLK3, FAM171B, ST13, F3, TRMT44, RBM48, STX3, FGD6, MCM7, IFRD2, LZTS1, SFN, MTR, ATP2A2, NLRP10, ELFN1, ADSS1, GALNT11, SPSB3, RPL35A, SNRPA1, RDH13, SMYD4, ERO1B, GMPS, ALPI, NUP43, PAK1IP1, CLPP, HYOU1, GPR63, POLR3D, LIX1, RPS7, DPP7, GORASP1, BEND3, FBXO45, IMPDH2, HTR2A, PIP4P2, VPS33A, EAPP, SPON1, MON1A, RNASE1, ZXDC, KLF5, AMPD3, FAM180A, ARL5B, KCMF1, MYC, PIK3CB, BTBD18, DDIT3, SERPINE1, RBM15, REPIN1, PSMD5, GPD1, HERPUD2, PSMD12, HSPB8, NUFIP1, MRRF, UHMK1, OASL, ABCB9, MARCKSL1, NCOA5, DTX2, TAS1R3, ATP6V1C1, SLC25A33, COL20A1, MGME1, ICMT, NAF1, SEPTIN1, ING3, CAGE1, RIPK1, ILF3, GPRIN2, GAREM1, OLFM1, WIPI2, BAG1, CATSPERD, SRGAP1, P2RY2, UTP14C, SGTB, RBM18, DHX30, ABCC1, RBMX2, OMP, CLCN5, GTF2IRD1, ARMC7, ANGPTL6, TRAPPC10, FAM50A, TAB3, STXBP5, PIP4K2A, SLC11A1, KRT16, PINX1, NOP16, IBA57, CYSTM1, IFRD1, NFATC2IP, WDR55, DEPDC7, GRAMD2B, STX1A, DYRK1A, RNF115, TBC1D2, DDI2, CDPF1, NUP50, FASTKD4, RPS16, LGALS8, ING2, CBR3, GPC1, BBS4, AKIRIN2, GPAT4, LSM11, RPL36, TCIM, ATG5, TXNDC16, ABHD13, CPT1A, NAA50, MRPL9, MTHFD2, TESMIN, FRAT2, DCAF12, MYRFL, RPL4, KPNA4, SLC20A1, ZFYVE19, CAMSAP1, ADRA2A, CFAP157, OPTN, CD63, EIF4EBP1, CYB5A, TECTA, PLEKHF2, PWP1, ZBTB17, TATDN2, LGALS3, HRAS, GPATCH3, PRKRIP1, PIGM, UBTD1, SAP30, EFCAB6, RPS27A, NEDD4L, PLA2G4A, KANSL3, GDPD1, DUSP3, GLMP, KLHL30, NFE2L2, SH3BP2, VGF, SLC48A1, BRPF1, ARIH2, DNAJC27, ARL8B, STK17B, PARL, NHP2, CCDC124, CEP120, RPL37A, EID3, RAN, RPL9, RPUSD2, MUL1, TOM1, AVPI1, PARP6, WHAMM, ARHGAP27, TMEM198, LYSET, ZC3H8, MMP3, UBQLN1, SLC16A10, MAOA, DNAJB1, ENTPD5, FBXO30, BTNL9, KCNJ14, PSMB3, RRP15, QRSL1, IRAK1BP1, EYA1, SLC24A5, RPS15A, SSTR5, WDR81, GABARAPL1, CREBRF, GDNF, CCT7, MFSD1, RGN, NLN, RPLP1, RSL24D1, FBXO6, LRRN4CL, MPHOSPH10, ATF3, EMC6, LRRC24, PSPC1, VCPKMT, PABPC4, PMM1, GBE1, DTX4, POLN, LAMC2, NOP2, GSS, SFMBT1, RPS27, TGM3, UTP25, FTSJ3, IGSF9B, OTUD6B, OSGIN1, NT5DC3, CRCP, CMYA5, TMEM115, RASSF8, PSMD11, TMA16, PEX13, EIF3G, MTF1, TPT1, STMN4, TTN, ABITRAM, ZBTB44, CTNS, RHBDD1, BLVRB, UNG, MRPL12, GSR, HEXA, H2BC12, TXNRD1, THAP4, ARFGEF2, TMEM91, NPLOC4, CIPC, TSEN54, MRPL3, TRAF6, PLIN2, AMIGO1, ULK1, ANG, FTH1, SLC16A6, TMPPE, SLC16A11, PLEKHM2, CTSD, RPL22L1, PTGDS, CARD14, CCDC24, SOX8, UBE2G2, CEP295NL, ATIC, GPANK1, RPL39, USP3, COMMD9, TRIM62, GPT2, SLC2A1, ETS2, ERCC8, NOP14, SGF29, PALS2, PNPLA2, NR2C2AP, VPS72, ZNF418, RPS13, DHPS, RPUSD4, ERC2, KLHL2, CFAP74, AKIRIN1, MAFF, PLCD4, SLC15A4, SLC29A2, PDE2A, ATP6AP2, BHLHE40, PTGR1, SLC19A2, NIFK, EIF3D, GTF2E1, ATP6V1D, MEX3B, MSMP, SMURF1, SMAD4, PLAUR, KIF5C, CD9, CFAP184, EIF2B3, CHAC1, NOCT, BLOC1S4, SHISA4, RPP14, THOC5, GABPB1, PDIA4, CALHM5, ZFP69, DCAF10, MAPK6, NECTIN3, CBR1, KCTD13, NEU1, MEGF11, NKIRAS1, EPDR1, DDX20, TRUB2, MYBBP1A, CMSS1, TMEM248, SH2D4B, TAGAP, SEZ6L2, BRI3, OSER1, IMP4
